Source: Rummagene, which extracts columns of genes from supplementary tables. Genes are given as human symbols even where the study used another organism, and not in the table's order.

Genes (26): NPAS3, SLX4IP, CRBN, CDH23, CAMKK2, CLMN, POLR2C, MTARC1, CA8, KCNIP4, BRINP3, RBM7, CCP110, C11orf71, STARD13, ESRRG, ST3GAL1, CPPED1, ZNF282, ABCC4, ARHGAP24, SYN2, SCN1A, LMO7, ATP9B, SNX29
Column: 1755-8794-2-72-S1.DOCX-0-Gene_Symbol
Caption: the analytical approach, we have used different cut-off of P-values from both GWAS (Table **1**)  Additional file 1Supplemental tables. Supplemental Table S1: Genes for which expression levels in pancreas, skeletal muscle, adipose tissue or liver were altered in diabetes as compared to controls. The table lists differentially expressed genes between diabetic and healthy tissues in different gene expression profiling studies. Supplemental Table S2: T2DM and related traits associated genes for which expression levels in pancreas, skeletal muscle, adipose tissue or liver were altered in diabetes as compared to controls. The table lists differentially expressed genes between diabetic and healthy tissues in different gene expression profiling studies  Click here for file

Genes (18): MSMO1, SPAM1, C11orf71, DIMT1, SOCS6, PPIH, RAMP1, SNF8, CTNNA2, TNFSF10, RORA, SAMD4A, CRBN, EFCAB14, SLC20A2, CRK, PHACTR1, ELF1
Column: 1755-8794-2-72-S1.DOCX-2-Gene_Symbol

Paper: PMC2815699
